Source: Rummagene, which extracts columns of genes from supplementary tables. Genes are given as human symbols even where the study used another organism, and not in the table's order.

Genes (39): AFF3, AK5, ANO3, ARPP21, ATRNL1, CACNA2D1, CAMK1D, CAMK2A, CELF2, CNKSR2, CNTN4, CSMD1, DOCK4, GABBR2, GALNT17, KALRN, KCNMA1, LDB2, LINGO1, LRRC4C, MICAL2, NALF1, NCAM2, NELL2, OXR1, PCSK2, PHACTR1, PRKAG2, PTPRD, PTPRK, R3HDM1, RAPGEF5, RYR2, SIDT1, SLC17A7, SLIT3, ST6GALNAC5, SV2B, ZFPM2
Column: 41421_2022_506_MOESM4_ESM.xlsx-Conserved_DEGs-Unnamed_1
Caption: markers were enriched in only one species (Fig. 2g; Supplementary Fig. S4c and Table **S3**)  Supplementary Table S3

Genes (8): ARHGAP6, GRID1, GRID2, LHFPL3, MEIS2, PDE7B, VAT1L, ZFHX3
Column: 41421_2022_506_MOESM4_ESM.xlsx-Conserved_DEGs-Unnamed_2
Caption: markers were enriched in only one species (Fig. 2g; Supplementary Fig. S4c and Table **S3**)  Supplementary Table S3

Genes (5): CCDC85A, DSCAM, PBX3, PTPRD, UNC13C
Column: 41421_2022_506_MOESM4_ESM.xlsx-Conserved_DEGs-Unnamed_3
Caption: markers were enriched in only one species (Fig. 2g; Supplementary Fig. S4c and Table **S3**)  Supplementary Table S3

Genes (23): ALK, CNTNAP4, ELAVL2, ERBB4, FRMD5, GAD1, GRIA4, GRIK1, GRIP1, KCNC2, KCNIP1, MAF, NFIB, NRXN3, NXPH1, PAM, RBMS3, SLC6A1, SOX6, TCF4, THSD7A, VWC2, ZEB2
Column: 41421_2022_506_MOESM4_ESM.xlsx-Conserved_DEGs-Unnamed_5
Caption: markers were enriched in only one species (Fig. 2g; Supplementary Fig. S4c and Table **S3**)  Supplementary Table S3

Genes (34): ANO3, AUTS2, CACNA2D3, CHST9, DPYD, ELMO1, EPHA6, ERBB4, FOXP2, GABRG3, GRM5, GRM8, KCND2, KCNH5, KCNIP4, LRRC7, MEIS2, NECAB1, NLGN1, OLFM3, OPRM1, OTOF, PBX1, PBX3, PDE4B, PPP3CA, PRKG1, RIMS2, SEMA6D, SLC35F1, SV2C, TIAM1, TSHZ1, UNC5D
Column: 41421_2022_506_MOESM4_ESM.xlsx-Conserved_DEGs-Unnamed_6
Caption: markers were enriched in only one species (Fig. 2g; Supplementary Fig. S4c and Table **S3**)  Supplementary Table S3

Genes (28): BASP1, BRINP3, CADM1, CASK, CHST8, DPY19L1, ELMO1, FRMD3, GABRG3, GLRA3, KLF12, KLHL13, LHFPL3, MGAT4C, NALF1, NHS, NLGN1, NOL4, PDE4B, PEX5L, PITPNC1, RFX3, SLC17A6, STMN2, STXBP4, TLE4, VAT1L, ZFHX3
Column: 41421_2022_506_MOESM4_ESM.xlsx-Species-enriched-Unnamed_1
Caption: markers were enriched in only one species (Fig. 2g; Supplementary Fig. S4c and Table **S3**)  Supplementary Table S3

Genes (38): ARPP21, AUTS2, BCL2, CCSER1, CDH13, CHL1, CHN2, CTNNA2, DCC, DPYD, DTNA, EPHB1, FAT3, FIGN, FNBP1L, GRIA2, IGF1R, JMJD1C, KCND2, MAP2, MEIS2, NCAM1, NCKAP5, NELL2, NR2F1, NRP2, PCDH9, PTPRO, PTPRZ1, RIT2, SGK1, SNX29, ST6GAL2, TBL1XR1, TCF4, TTC28, VCAN, ZBTB20
Column: 41421_2022_506_MOESM4_ESM.xlsx-Species-enriched-Unnamed_2
Caption: markers were enriched in only one species (Fig. 2g; Supplementary Fig. S4c and Table **S3**)  Supplementary Table S3

Genes (76): ADAM12, ADARB2, ANKRD44, CAMK2D, CELF4, COL11A1, CSMD2, CSRNP3, CUX1, CUX2, DGKH, DOK6, EHBP1, EPS8, FGF14, FOCAD, FRAS1, FRMPD4, FUT8, GAD2, GALNT13, GALNT2, GLCE, GPC6, GPHN, GPR155, GPR158, GPRIN3, GRID2, GRM4, HACD2, HDAC9, ILDR2, IRAK1BP1, L3MBTL4, LRP12, LRRTM3, MAML2, ME3, MPPED2, MVB12B, NRG1, NRP2, NRSN1, NYAP2, PARD3, PARD3B, PDIA5, PHF14, PLD5, PLPPR1, PPP1R14C, PRKACB, PRKCA, PTGR3, RBFOX1, RERG, RPS6KA5, SCN3A, SEMA5B, SEMA6A, SGMS1, SIPA1L1, SNX7, SORCS1, SORCS2, SPOCK3, ST8SIA6, STMN2, SULF2, TLL1, TMEM196, TOX, TRHDE, TRIM9, XPR1
Column: 41421_2022_506_MOESM4_ESM.xlsx-Species-enriched-Unnamed_3
Caption: markers were enriched in only one species (Fig. 2g; Supplementary Fig. S4c and Table **S3**)  Supplementary Table S3

Genes (33): ADGRL3, ANKFN1, ARHGAP18, ARHGAP22, ATP8A1, B3GAT2, BCL11A, BRINP3, C6, CADM2, CARMIL1, DLG2, EPHB1, FHIP1A, FUT9, GNAL, GULP1, IL1RAPL1, KCNJ3, KHDRBS3, LMO7, MACROD2, MAOB, NAB1, NKAIN2, PATJ, PPM1E, PTPDC1, SSBP2, STON2, SYNE1, TENM1, TMEM132D
Column: 41421_2022_506_MOESM4_ESM.xlsx-Species-enriched-Unnamed_4
Caption: markers were enriched in only one species (Fig. 2g; Supplementary Fig. S4c and Table **S3**)  Supplementary Table S3

Genes (31): ADAMTS3, B3GALT1, CDH13, CDH18, CDH8, CELF2, CERS6, CPNE4, CPNE5, CSGALNACT1, CSMD3, DPP6, FAT3, HTR1F, INPP4B, KIRREL3, LRP1B, NTNG1, PEX5L, PLCB1, PLCL1, ROBO1, SAMD12, SGCD, SORCS3, SPHKAP, SYT1, TENM4, THSD7B, TNR, TRPM3
Column: 41421_2022_506_MOESM4_ESM.xlsx-Species-enriched-Unnamed_5
Caption: markers were enriched in only one species (Fig. 2g; Supplementary Fig. S4c and Table **S3**)  Supplementary Table S3

Genes (54): ADRA1A, AIG1, ANK1, ARHGAP12, ARL4C, ATP1B1, BACH1, BACH2, CFAP161, DAB1, DNER, DNM3, DSCAML1, ENTPD3, EPB41L3, FAM110B, FCHSD2, FSTL5, GAD2, GARNL3, GRIP2, GRK3, IGF1, KLF12, LHX6, MAST4, MSI2, MTSS1, MTUS2, NCOA2, NTN4, OSBPL3, PDZRN3, PLD5, PRNP, RAB3C, RAB3IP, RANBP17, REV3L, RGS12, RPH3A, SCN1A, SDK1, SETBP1, SLC24A3, SLC44A5, SMARCA2, SPOCK1, TACR1, TCF12, VSTM2A, WASF3, WLS, XKR4
Column: 41421_2022_506_MOESM4_ESM.xlsx-Species-enriched-Unnamed_6
Caption: markers were enriched in only one species (Fig. 2g; Supplementary Fig. S4c and Table **S3**)  Supplementary Table S3

Genes (7): COL19A1, DLC1, GALNTL6, KCNMB2, PTPRM, SNTG1, ZMAT4
Column: 41421_2022_506_MOESM4_ESM.xlsx-Species-enriched-Unnamed_8
Caption: markers were enriched in only one species (Fig. 2g; Supplementary Fig. S4c and Table **S3**)  Supplementary Table S3

Genes (20): AHI1, CAMTA1, CARMIL1, DAB1, DNAJC24, FOCAD, GABRG1, GLRA3, HTR2C, JARID2, LRCH1, MDGA2, NOVA1, PARD3B, PLCB4, SAMD5, SEZ6L, SLC35F4, SNRPN, TMTC1
Column: 41421_2022_506_MOESM4_ESM.xlsx-Species-enriched-Unnamed_9
Caption: markers were enriched in only one species (Fig. 2g; Supplementary Fig. S4c and Table **S3**)  Supplementary Table S3

Genes (92): ADAMTS17, ADARB2, ADRA1B, ARHGAP18, ARHGAP28, ARNT2, CALB2, CCDC88A, CDH10, CDH18, CHRNA7, CHST11, CHST15, CLVS1, CNR1, CNTN5, CNTNAP2, COL26A1, CSMD1, DACH2, DENND2A, EPHA7, ERBB4, FGF12, FNBP1L, FRMD5, FUT9, FXYD6, GABRB3, GAD1, GALNT13, GALNTL6, GPHN, GRIK1, GRIK2, GRIK4, HS6ST3, KCNC2, KCNT2, KLF12, KLHL32, L3MBTL4, LRFN5, LRP1B, LUZP2, MTSS1, NCAM1, NETO2, NFIB, NHS, NPAS3, NRG3, NRXN1, NRXN3, PAK3, PARM1, PDE3A, PDE4D, PITPNC1, PLPP4, PLPPR1, PRKCA, PROX1, RAB3C, RANBP17, RBFOX2, REPS2, REV3L, RGS12, RIPOR2, RXRA, SDK1, SDK2, SEL1L3, SHISA6, SMARCA2, SNTG1, SORCS1, SPOCK3, ST8SIA5, STARD13, SVEP1, SYNPR, TCF12, TCF4, THRB, THSD7A, THSD7B, TRPC4, TTC28, UBASH3B, ZBTB16
Column: 41421_2022_506_MOESM4_ESM.xlsx-Species-enriched-Unnamed_10
Caption: markers were enriched in only one species (Fig. 2g; Supplementary Fig. S4c and Table **S3**)  Supplementary Table S3

Genes (244): ABHD3, ACVR1C, ADAMTS19, ADAMTSL1, ADCY1, ADCY8, AGRN, ALK, ANK2, ANKIB1, ANO4, ANO6, ARHGAP12, ARHGAP21, ARHGEF11, ARID2, ARID5B, ASAH1, ASAP1, ASAP2, ATP2B2, ATP2B4, ATP2C1, B3GAT2, B3GLCT, BCO2, CACNA1G, CACNA2D2, CAMK2G, CARTPT, CCSER1, CDH18, CDHR3, CHRM2, CHST11, CLEC2L, CNTLN, COL25A1, COL6A1, CORIN, CORO2A, CPNE8, CPXM2, CSRP2, CTNNA2, CYP4X1, DACH2, DCC, DCN, DDX31, DENND1B, DIP2A, DIRAS2, DLC1, DMD, DPY19L1, EEF2K, ELAVL2, ELFN1, ENC1, EPHA5, EVC2, EXT1, FAM13C, FAT4, FBN1, FBN2, FBXL4, FCHSD2, FER, FEZ1, FGF13, FHOD3, FOXN3, FRMD3, FRY, FSTL4, GALNT1, GALNT10, GALNT2, GALR1, GAS2, GLIS3, GNAI1, GNG12, GPR26, GREB1, GRM1, GSE1, HCN1, HIBCH, HIPK2, HTR2C, IGFBP5, ITPR2, KANK1, KATNAL2, KCNC2, KCNH5, KIF16B, KIF5A, KIFAP3, KIT, KLHL1, KLHL13, KSR1, LARGE1, LCORL, LGR4, LHFPL3, LHX9, LINGO2, LMO4, LRCH1, LRP2, LRRFIP2, LRRN1, LUZP1, LUZP2, MACROD2, MAD1L1, MAMLD1, MBOAT2, MCCC2, MDGA2, MEGF11, MGAT4C, MGAT5, MID1, MINDY3, MMS22L, MOSMO, MTCL2, MYO1B, MYO1E, MYRIP, NDST4, NECTIN3, NEK1, NF1, NHS, NINL, NKAIN3, NREP, NRIP3, NRXN1, NRXN2, OSBPL9, PACS1, PARD3B, PBX1, PCED1B, PEX5L, PIP5K1B, PITPNC1, PKN2, PKNOX2, PLA2R1, PLEKHA1, PLEKHA7, PLPP4, POU2F3, PPM1L, PPP2R3A, PRKCA, PRKG2, PRLR, PRSS12, PSD3, PSME4, PTAR1, PTCHD4, PTDSS1, PTGR3, PTK7, PTN, PTPRJ, RAB37, RALGPS1, RALYL, RANBP17, RBM20, RELN, RNF152, RRAS2, RSU1, SAMD3, SCG2, SEC24D, SEMA6D, SHC3, SHTN1, SLC25A21, SLC25A29, SLC27A6, SLC38A1, SLC4A8, SLC6A16, SNRPN, SPATS2L, SPOCK3, ST6GAL2, ST8SIA4, ST8SIA6, STAT4, STAU2, STK3, STK32B, STK39, STMN2, STRBP, SUGCT, SULF2, SUMF1, SYNPO2, TENM1, TFAP2C, THSD7A, TLE2, TMEFF2, TMEM14A, TMEM196, TMEM220, TMEM26, TMEM266, TNKS, TNR, TNS1, TOM1L1, TPD52L1, TRAM2, TRPC3, TRPC5, TSPAN18, UBE2QL1, UBL3, ULK3, UNC5D, UST, VDAC3, WSB1, ZDHHC13, ZMIZ1, ZSWIM5
Column: 41421_2022_506_MOESM4_ESM.xlsx-Species-enriched-Unnamed_12
Caption: markers were enriched in only one species (Fig. 2g; Supplementary Fig. S4c and Table **S3**)  Supplementary Table S3

Genes (42): ABHD2, ANKS1B, APBA1, ARHGAP22, ATP1A3, BCL11B, CDH13, CLIP2, COL11A1, CPLX1, ELMO1, EML2, EPB41, EYA2, FRMPD4, GALNT7, GPC5, GRIA1, GRM5, GTF2IRD1, HS6ST3, KCNH8, L3MBTL4, LEMD1, MAMDC2, MCC, MYH14, NAV1, NELL1, NELL2, NOS1, NTNG2, NXPH1, PDZD2, PLEKHA5, PTPRN2, RGS6, ROR2, SLC17A6, SLC44A5, ST6GALNAC3, VSTM2B
Column: 41421_2022_506_MOESM4_ESM.xlsx-Species-enriched-Unnamed_13
Caption: markers were enriched in only one species (Fig. 2g; Supplementary Fig. S4c and Table **S3**)  Supplementary Table S3

Genes (94): ACTN2, ADAM23, ADK, ANKRD13A, ANKRD34B, ANKRD55, ANKS1B, ANO3, ARAP2, B3GALT5, BBX, BCL11B, BRINP1, CALCRL, CALN1, CAMK4, CAMKMT, CDH6, CDK6, CIT, CYP46A1, DCC, DCDC2C, DIAPH2, DIP2C, DNMT3A, DPH6, DPY19L3, DPYSL5, EPB41L2, EXOC6B, FGF14, GABRB3, GAD2, GPR149, GPR155, GPR158, GRB10, GRIK3, GRM8, HS3ST5, HS6ST2, IL1RAPL1, KLHL2, KLHL29, LDB2, LPL, LRBA, LRP12, MACROD2, MBNL2, MOB3B, MYO3A, NCKAP5, NDST3, NEK10, NPAS2, NPY1R, PBX3, PCP4, PCSK6, PDZD2, PENK, PLCG2, PLEKHA6, PPP2R2B, PSD3, PTPDC1, PTPN5, RAP1GAP, RARB, RBFOX1, RERG, RFX3, RNF144A, RORA, RPS6KA2, SEMA5A, SIPA1L1, SLC24A2, SLC4A4, SNCAIP, SORCS1, SPOCK3, SSBP2, TBL1X, TCAF1, TENM1, TIAM1, TJP1, TMEM120B, TMEM178B, WIPF3, ZDBF2
Column: 41421_2022_506_MOESM4_ESM.xlsx-Species-enriched-Unnamed_15
Caption: markers were enriched in only one species (Fig. 2g; Supplementary Fig. S4c and Table **S3**)  Supplementary Table S3

Genes (23): AHI1, CACNB2, CACNB4, DACH1, DGKB, DGKI, FRAS1, GPC5, GULP1, HTR4, KCND2, NDRG4, NOVA1, PDE1B, PLCB1, PPP1R9A, PTCHD1, RALYL, RCAN2, SH3KBP1, SLC9A7, VWF, WDR17
Column: 41421_2022_506_MOESM4_ESM.xlsx-Species-enriched-Unnamed_16
Caption: markers were enriched in only one species (Fig. 2g; Supplementary Fig. S4c and Table **S3**)  Supplementary Table S3

Genes (6): CACNA1E, DOCK10, GABRA2, GABRG1, KCNQ5, PARD3
Column: 41421_2022_506_MOESM4_ESM.xlsx-Species-enriched-Unnamed_17
Caption: markers were enriched in only one species (Fig. 2g; Supplementary Fig. S4c and Table **S3**)  Supplementary Table S3

Genes (124): ADAMTS16, ADAMTS3, ADGRB3, ADGRL2, ADGRL3, AMPH, ANXA11, ARHGAP22, ARHGAP32, ARHGEF28, ASXL3, ATF7IP2, ATP2B1, ATP6V1H, BMAL2, CABP1, CACHD1, CADM2, CADPS2, CAMK2D, CAMKK2, CBLN2, CCDC3, CDH18, CDH9, CFAP44, CHSY3, CNTN3, COX7A2L, CPNE4, CSMD3, DCAF6, DENND3, DMD, DNAH6, ENC1, EPB41L4B, EXOC6, FAM13A, FBXO34, FBXW7, FIGN, FMN2, FMNL2, GDAP1, GPC4, GRIA2, GRM1, HS6ST3, KCNH3, KCNK1, KCNMB4, KCNV1, KHDRBS3, KLHL2, LIMCH1, LRFN2, LRRK1, LRRTM4, MAGI3, MAP3K5, MBNL2, MEIS3, MGST1, MLIP, MMP16, MOXD1, MYO1D, NAV3, NFIA, NIN, NLK, NOS1AP, NPTX1, NRCAM, NRG3, NWD2, PAK1, PALMD, PCDH9, PDZRN4, PEX5L, POLN, PPFIA2, PRICKLE1, PTGER3, PTK2, PTPN13, PTPN14, PTPN3, PTPRB, QTMAN, RPS6KC1, SEC14L5, SEMA3D, SH3BGRL2, SLC26A4, SLC30A3, SLC35D4, SLC39A10, SLC44A1, SLC4A10, SLC60A1, SMAD3, SNAP25, SNCA, SNED1, SPATS2, ST6GAL2, SYN3, SYNJ2, SYT7, TG, TMEM108, TMEM117, TNPO1, TSPAN5, UBE2E2, UNC5C, UPP2, USP25, VPS13A, WASF1, ZBTB18
Column: 41421_2022_506_MOESM4_ESM.xlsx-Species-enriched-Unnamed_18
Caption: markers were enriched in only one species (Fig. 2g; Supplementary Fig. S4c and Table **S3**)  Supplementary Table S3

Genes (33): ACTN1, ADAM11, AGBL1, ARAP1, ARHGAP26, B4GALNT3, BAIAP2, BRINP1, CALN1, CNIH3, DNM1, DOK6, FHOD3, FSTL4, KCNN3, LDLRAD4, MAST3, MYH9, NCOR2, NKAIN3, NPTXR, PBX1, PPP2R2C, RAP1GAP2, RBFOX3, ROBO2, SCHIP1, SGCD, SHANK2, SLC39A11, SLC8A1, SSBP3, STXBP5L
Column: 41421_2022_506_MOESM4_ESM.xlsx-Species-enriched-Unnamed_19
Caption: markers were enriched in only one species (Fig. 2g; Supplementary Fig. S4c and Table **S3**)  Supplementary Table S3

Genes (19): C1QL3, CAMK4, CDK14, CELF4, ENTREP2, GRIA3, GRIN2A, GRIN2B, IQGAP2, KCNQ3, LSAMP, LYPD1, NKAIN2, NRG1, PIGK, RGS6, SORBS2, ST6GALNAC3, SYT17
Column: 41421_2022_506_MOESM4_ESM.xlsx-Species-enriched-Unnamed_20
Caption: markers were enriched in only one species (Fig. 2g; Supplementary Fig. S4c and Table **S3**)  Supplementary Table S3

Genes (96): ABCA8, AGAP1, AKAP6, AMER2, ANO4, APBB2, ARAP2, ARHGAP21, ATP8A1, BCAS1, C10orf90, CLASP2, CLMN, COBL, COL4A5, CREB5, CTNNA3, DAAM2, DIP2B, DLG1, DNAJC6, DNM3, DOCK10, DOCK5, DPYD, EDIL3, ELMO1, ENPP2, ERBIN, EXOC6B, FAM107B, FMNL2, FOLH1, FRMD4B, FRMD5, FRYL, FUT8, GAB1, GRM3, IL1RAPL1, KCNH8, KLHL32, LPAR1, LPGAT1, MAN2A1, MAP7, MARCHF1, MBP, MOBP, MOG, MYO1D, NCKAP5, PALM2AKAP2, PCDH9, PCSK6, PDE1C, PDE4B, PDE8A, PHLPP1, PIP4K2A, PLCL1, PLD1, PLEKHH1, PLP1, POLR2F, PPP2R2B, PRUNE2, PXK, QKI, RNF220, SEPTIN7, SH3GL3, SHROOM4, SHTN1, SIK3, SLAIN1, SLC24A2, SLC44A1, SLCO1A2, SLCO3A1, SPOCK1, SPOCK3, ST18, SYNJ2, TCF12, TF, TMEM144, TMEM165, TMTC2, TRIM2, TTLL7, UGT8, UNC5C, ZEB2, ZNF536, ZNF638
Column: 41421_2022_506_MOESM3_ESM.xlsx-Human_signature_genes-Unnamed_1
Caption: cell types in the human, macaque, and mouse amygdala, respectively (Fig. 1e–g; Supplementary Fig. **S2**)  Supplementary Table S2

Genes (97): AGAP1, AKAP6, ALCAM, ANK2, ANK3, ANO4, APBB2, ARAP2, ARHGAP21, ATP8A1, AUTS2, BCAS1, C10orf90, CCDC88A, CLASP2, CLMN, COL4A5, CREB5, CTNNA3, DIP2B, DLG1, DLG2, DNAJC6, DNM3, DOCK10, DOCK5, DPYD, DST, EDIL3, ELMO1, ENPP2, ERBIN, EXOC6B, FCHSD2, FMNL2, FRMD4B, FRMD5, FRYL, FUT8, GAB1, GPM6B, IL1RAPL1, KCNH8, KLHL32, LPGAT1, MAGI2, MAN2A1, MAP7, MARCHF1, MBP, MOBP, NCAM1, NCAM2, NCKAP5, NFASC, PALM2AKAP2, PCDH9, PDE1C, PDE4B, PDE8A, PHLPP1, PIP4K2A, PLCL1, PLEKHH1, PLP1, PPP2R2B, PRUNE2, PTBP2, PTK2, PTPRD, PTPRK, PXK, QKI, RNF220, SEPTIN7, SH3GL3, SHTN1, SIK3, SLAIN1, SLC24A2, SLC44A1, SLCO1A2, SPOCK1, SPOCK3, ST18, TCF12, TF, TMEM144, TMEM165, TMTC2, TRIM2, TTLL7, UNC5C, ZBTB20, ZEB2, ZNF536, ZNF638
Column: 41421_2022_506_MOESM3_ESM.xlsx-Human_signature_genes-Unnamed_2
Caption: cell types in the human, macaque, and mouse amygdala, respectively (Fig. 1e–g; Supplementary Fig. **S2**)  Supplementary Table S2

Genes (93): ACACB, ACOT11, ADAMTS17, ADCY2, ADGRA3, ADGRV1, AHCYL1, ALDH1L1, AQP4, ARHGEF26, ARHGEF4, ASPH, ATP13A4, ATP1A2, BMPR1B, C2, CABLES1, CADM1, CARMIL1, CDH20, CPE, CSGALNACT1, CTNNA2, CTNND2, DPP10, DTNA, EFEMP1, ENTREP1, ETNPPL, FMN2, FYN, GABRB1, GLI3, GLIS3, GLUD1, GNA14, GPC5, GPM6A, GPR75-ASB3, GRAMD2B, HIF3A, ITPR2, KCNN3, LRIG1, LSAMP, MACF1, MAPK10, MAPK4, MAST4, MED12L, MGAT4C, MSI2, NEBL, NFIA, NHSL1, NKAIN3, NPAS3, NPL, NRG3, NRXN1, NTM, NTRK2, OPHN1, PARD3, PARD3B, PDE7B, PITPNC1, PRDM16, PREX2, PRKCA, PRKG1, PTPRZ1, RANBP3L, RFX4, RORA, RYR3, SASH1, SFXN5, SLC14A1, SLC1A2, SLC1A3, SLC25A18, SLC4A4, SLC7A11, SORBS1, SOX5, SPARCL1, STON2, TNIK, TPD52L1, TRPS1, ZHX3, ZNRF3
Column: 41421_2022_506_MOESM3_ESM.xlsx-Human_signature_genes-Unnamed_3
Caption: cell types in the human, macaque, and mouse amygdala, respectively (Fig. 1e–g; Supplementary Fig. **S2**)  Supplementary Table S2

Genes (95): ABLIM1, ADAM23, ADGRL2, AK5, AMPH, ANKRD33B, ARHGAP44, ARHGAP6, ARHGEF28, ATP6V1H, C3, CA10, CACNA1A, CACNA1B, CACNA1C, CACNA1E, CADPS, CALN1, CAMK1D, CAMK2A, CAMK2D, CCBE1, CCDC3, CDH13, CDH9, CIT, CNKSR2, CNTN3, CNTN4, CNTN5, COL25A1, CRACDL, CSMD1, CSMD3, DGKB, DIAPH2, DLGAP2, ERC2, FSTL4, GALNT17, GMDS, GNAL, GREB1L, GRIN2A, GRM1, IQCJ-SCHIP1, KCND3, KCNIP4, KCNMA1, KCNQ5, LAMA3, LNX1, MAP2, MATN2, MOXD1, MRTFB, NELL2, NRG3, PATJ, PCDH15, PCDH7, PCSK2, PLCXD3, PLPPR4, PLXNA4, PPARG, PPFIA2, PTK2B, PTPRO, PTPRR, RASGRF2, RBFOX1, ROBO1, ROBO2, RUNDC3B, SEMA3D, SEMA5A, SEZ6L, SGCZ, SHISA9, SLC35F3, SLC4A10, SLIT3, SNAP25, SNED1, ST6GALNAC5, SYN3, TAFA2, TENM4, TG, UPP2, VAV3, VPS13A, ZFPM2, ZNF804A
Column: 41421_2022_506_MOESM3_ESM.xlsx-Human_signature_genes-Unnamed_4
Caption: cell types in the human, macaque, and mouse amygdala, respectively (Fig. 1e–g; Supplementary Fig. **S2**)  Supplementary Table S2

Genes (98): AKAP6, ANLN, ARAP2, ARHGAP21, ATP10B, ATP8A1, C10orf90, C4A, CDK18, CLASP2, CLMN, COL4A5, CREB5, CTNNA3, DIP2B, DLG1, DLG2, DNAJC6, DNM3, DOCK10, DOCK5, DPYD, DST, EDIL3, ELMO1, ENPP2, ERBIN, FAM107B, FMNL2, FRMD4B, FRMD5, FRYL, FUT8, GAB1, IL1RAPL1, KCNH8, LIMCH1, LRP2, MAGI2, MAN2A1, MAP4K4, MAP4K5, MAP7, MARCHF1, MBP, MOBP, MOG, MTUS1, MYO1D, MYO1E, NCKAP5, NKAIN2, PCDH9, PCSK6, PDE1C, PDE4B, PDE8A, PEX5L, PHLPP1, PIP4K2A, PLCL1, PLD1, PLEKHH1, PLP1, PPP2R2B, PRUNE2, PTPRK, PXK, QKI, RNF220, RTN4, SEPTIN7, SH3GL3, SHROOM4, SHTN1, SLAIN1, SLC24A2, SLC25A13, SLC44A1, SLC5A11, SLCO1A2, SPOCK1, SPOCK3, ST18, SYNJ2, TCF12, TF, TMEM144, TMEM165, TMTC2, TRIM2, TTLL7, UGT8, UNC5C, ZBTB20, ZEB2, ZNF536, ZNF638
Column: 41421_2022_506_MOESM3_ESM.xlsx-Human_signature_genes-Unnamed_5
Caption: cell types in the human, macaque, and mouse amygdala, respectively (Fig. 1e–g; Supplementary Fig. **S2**)  Supplementary Table S2

Genes (83): ACVR1, ADAM23, ADGRL2, AK5, AMPH, ANKRD33B, ARHGAP10, ARHGAP18, ARHGAP6, ARHGEF28, ATP6V1H, BDNF, C5, CA10, CACNA1C, CACNA1E, CADPS, CALN1, CAMK1D, CAMK2A, CAMK2D, CCBE1, CCDC3, CCDC6, CDH9, CEMIP2, CIT, CNKSR2, CNTN3, CNTN4, COL25A1, COX7A2L, CRACDL, DGKB, DIAPH2, ERC2, FSTL4, GALNT17, GMDS, GRM1, HSPA12A, IQCJ-SCHIP1, KCNK1, LAMA3, LNX1, LRRK1, MATN2, MICAL2, MOXD1, NPTX1, PALMD, PATJ, PCSK2, PKIG, PLCXD3, PLPPR4, PPARG, PTGER3, PTH2R, PTK2B, PTPRR, ROBO1, SEMA3D, SEMA5A, SHISA9, SLC16A10, SLC24A4, SLC35F3, SLC4A10, SLC60A1, SLIT3, SNAP25, SNED1, ST6GALNAC5, SV2B, SYN3, TG, TGFBR3, THOC3, UPP2, VAV3, VPS13A, ZFPM2
Column: 41421_2022_506_MOESM3_ESM.xlsx-Human_signature_genes-Unnamed_6
Caption: cell types in the human, macaque, and mouse amygdala, respectively (Fig. 1e–g; Supplementary Fig. **S2**)  Supplementary Table S2

Genes (98): ABHD2, ADAMTS17, ADGRL3, ASAP1, ASTN2, ATP13A4, ATRNL1, BRINP3, C6, CA10, CCDC50, CHL1, CHST11, COL11A1, CSMD1, CSMD2, CSMD3, DCC, DGKG, DISC1, DPP6, DSCAM, EPN2, FGF14, GALNT13, GLCCI1, GRID2, GRIK1, GRM7, HIF3A, HIP1, ITGA8, ITPR2, KAT2B, KCND2, KCNIP1, KHDRBS3, KIF13A, KIF26B, KLF12, LDLRAD3, LHFPL3, LRP1B, LRRC4C, LRRK2, LRRTM4, LUZP2, MDGA2, MEGF11, MMP16, MPPED2, MYT1, NAV1, NAV2, NCALD, NLGN1, NLGN4X, NLGN4Y, NOVA1, NRCAM, NRXN1, NTM, NTNG1, NTRK3, NXPH1, OPCML, OPHN1, PCDH15, PDZD2, PDZRN4, PID1, PLPP4, PTPRG, PTPRZ1, RAB31, RORA, SCD5, SCN1A, SEMA5A, SEZ6L, SLC35F1, SMOC1, SNTG1, SOX5, SOX6, STK32A, TMEM132C, TMEM163, TNR, USP24, UST, VCAN, XYLT1, ZDHHC14, ZEB1, ZFPM2, ZNF462, ZSWIM6
Column: 41421_2022_506_MOESM3_ESM.xlsx-Human_signature_genes-Unnamed_7
Caption: cell types in the human, macaque, and mouse amygdala, respectively (Fig. 1e–g; Supplementary Fig. **S2**)  Supplementary Table S2

Genes (97): ABI1, ADARB2, ALK, ATP8A2, C7, CCDC85A, CCK, CCSER1, CDK14, CNTNAP5, CRACD, DAB1, DLGAP1, DNER, EGFR, ENTPD3, ERBB4, EXT1, EYA4, FAM110B, FGF13, FGF14, FLRT2, FREM1, FRY, FSTL5, GABBR2, GABRA1, GABRB2, GAD1, GAD2, GOLIM4, GRIA4, GRIK1, GRIK2, GRIN2A, GRIN3A, GRIP1, GRIP2, GRK3, GRM5, HDAC9, IL1RAPL2, KAZN, KCNAB1, KCNC2, KCNIP1, KCNJ3, KCNT2, KCTD16, KIT, MACROD2, MEF2C, MPPED1, MTSS1, MTUS2, MYO16, MYRIP, NFIB, NXPH1, NXPH2, NYAP2, OSBPL6, PDE10A, PDZRN3, PID1, PIP5K1B, PKNOX2, PRKCB, PTCHD4, PTPRM, PTPRT, RAB3C, RBMS3, RGS7, RIMBP2, RIMS1, RPH3A, SCN1A, SGCZ, SH3RF3, SLC35F1, SLC6A1, SYT1, TACR1, THRB, TMEM132B, TMEM132D, TOX2, TOX3, UBASH3B, UNC13C, UNC5D, VWC2, XKR4, ZMAT4, ZNF385D
Column: 41421_2022_506_MOESM3_ESM.xlsx-Human_signature_genes-Unnamed_8
Caption: cell types in the human, macaque, and mouse amygdala, respectively (Fig. 1e–g; Supplementary Fig. **S2**)  Supplementary Table S2

Genes (93): ACTN1, ADAM23, ADCY1, ADD2, AMPH, ARHGAP44, ATP6V1H, CACNA1A, CACNA1B, CACNA1C, CACNA1E, CACNB2, CADPS, CALN1, CAMK1D, CAMK2A, CAMK2D, CAMK4, CDH13, CDH8, CDH9, CELF2, CEMIP2, CHN1, CHRM3, CNKSR2, CNTN3, CRACDL, CSMD1, CSMD3, DCLK1, DIAPH2, DLGAP1, DLGAP2, ENC1, ENTREP2, ERC2, FAM135B, GABBR2, GABRB3, GDAP1, GRIA1, GRIA2, GRIA3, GRIN2B, GRM1, HECW1, HS6ST3, HSPA12A, IQCJ-SCHIP1, KALRN, KCNIP4, KCNMA1, KSR2, LRRTM4, MAP3K5, MEPE, MOXD1, MRTFB, NALF1, NDST3, NEGR1, NELL2, NRG1, PCSK2, PGBD5, PHACTR1, PPM1E, PRKAG2, PTK2B, PTPRN2, PTPRR, RBFOX1, ROBO2, RYR2, SH3GL2, SHANK2, SIDT1, SLC22A10, SLC4A10, SLIT3, SNAP25, SORBS2, SPHKAP, ST6GALNAC5, SUSD4, SV2B, SYN2, SYN3, TAFA1, TMEM108, VPS13A, ZFPM2
Column: 41421_2022_506_MOESM3_ESM.xlsx-Human_signature_genes-Unnamed_9
Caption: cell types in the human, macaque, and mouse amygdala, respectively (Fig. 1e–g; Supplementary Fig. **S2**)  Supplementary Table S2

Genes (93): ADAMTS3, ADGRL2, AFF3, AGBL4, ANKFN1, ANO3, ANTXR2, ARL15, ARPP21, ATRNL1, BMPER, C9, CA10, CABP1, CAMK1D, CAMK2A, CDH10, CDH18, CDH8, CELF2, CHN1, CHSY3, CLSTN2, CNTN3, CNTN5, CNTNAP2, COBLL1, COL24A1, COL26A1, CPNE4, CRACDL, CUX2, DCLK1, EPB41L4B, EPHA4, EPHA5, FAM13A, FSTL4, GABBR2, GABRB2, GABRG2, GALNT17, GLRA2, GRM7, GULP1, HECW1, INTS6L, IRAG2, KALRN, KCNH5, KCNH7, KCNIP4, KCNK2, LDB2, LINGO2, LRFN5, LRRK1, MCHR2, MEF2C, MICAL2, MPP7, NCALD, NEGR1, NELL2, NRCAM, NRG1, OLFM3, OXR1, PDE4D, PDZRN4, R3HDM1, RALYL, RBFOX3, RGS6, RORB, RYR2, SEMA3A, SH3GL2, SIDT1, SLC38A11, SLC39A10, ST6GALNAC5, STXBP5L, SV2B, TAFA1, TAFA2, TOX, TRHDE, TRPC5, TRPM3, TSHZ2, UNC13C, VWC2
Column: 41421_2022_506_MOESM3_ESM.xlsx-Human_signature_genes-Unnamed_10
Caption: cell types in the human, macaque, and mouse amygdala, respectively (Fig. 1e–g; Supplementary Fig. **S2**)  Supplementary Table S2

Genes (98): ANKRD30BL, ANKS1B, ARHGAP18, C12orf57, CACNA1E, CACNA2D3, CACNB2, CCSER1, CDH12, CDH18, CDIN1, CELF4, CUX2, EML5, EPHA6, ERBB4, FGF14, FOCAD, FOXP2, FRAS1, FRMPD4, FSTL4, GABRG3, GAD2, GALNTL6, GNAL, GPHN, GPR155, GPR158, GRID2, GRIK3, GRM7, GRM8, HS6ST2, KALRN, KCND2, KCNIP4, KHDRBS2, LRRC7, LUZP2, MACROD2, ME3, MEIS2, MRAP2, NETO1, NPFFR2, NRG1, NRSN1, NRXN3, NSG2, NYAP2, OLFM3, OPRM1, OSBPL8, PBX3, PCDH11X, PCDH11Y, PDE7B, PLCB1, PLCB4, PPP3CA, PRKG1, RARB, RASGRP1, RBFOX1, RERG, RIMS2, RIPOR2, RUNX1T1, RXFP1, RYR2, SCN3A, SEMA5B, SEZ6L, SHISA6, SHISA9, SLC2A13, SLC35F1, SLC35F4, SNTG1, SORBS2, SORCS1, SORCS3, SUSD4, SV2C, SYNPR, SYT1, TENM1, TIAM1, TLL1, TMEM196, TRHDE, TSHZ1, UNC5D, VAT1L, VSNL1, VSTM2A, VWC2L
Column: 41421_2022_506_MOESM3_ESM.xlsx-Human_signature_genes-Unnamed_11
Caption: cell types in the human, macaque, and mouse amygdala, respectively (Fig. 1e–g; Supplementary Fig. **S2**)  Supplementary Table S2

Genes (85): ADAMTS16, ADAMTS3, AGBL4, ANKFN1, ANO3, ANTXR2, ATRNL1, BICC1, C11orf87, CA10, CABP1, CAMK1D, CDH10, CDH22, CELF2, CERS6, CHN1, CLSTN2, CNTN3, CNTN5, CNTNAP2, COBLL1, COL24A1, COL26A1, CPNE4, CRACDL, DCLK1, DOK6, EPB41L4B, EPHA4, EPHA5, ERC2, FAM13A, FSTL4, GABRA1, GABRB2, GABRG2, GLRA2, GRM1, GULP1, HECW1, HTR2A, INTS6L, IRAG2, KCNH5, KCNH7, KCNIP4, KCNK2, LDB2, LINGO2, LRFN5, LRRK1, MCHR2, MEF2C, MPP7, NCALD, NELL1, NELL2, NRG1, NWD2, OLFM3, PDE4D, PTGER3, PTPN3, R3HDM1, RBFOX3, RGS6, RYR2, SH3GL2, SLC30A3, SLC38A11, SLC39A10, ST6GALNAC5, STXBP5L, SV2B, TAFA1, TAFA2, TRHDE, TRIM54, TRPC5, TRPM3, TSHZ2, UNC13C, USP43, VWC2
Column: 41421_2022_506_MOESM3_ESM.xlsx-Human_signature_genes-Unnamed_12
Caption: cell types in the human, macaque, and mouse amygdala, respectively (Fig. 1e–g; Supplementary Fig. **S2**)  Supplementary Table S2

Genes (77): ADAMTS3, ADCY1, AFF2, ANKRD33B, ANO3, ARHGAP44, ARHGEF28, ATP6V1H, CA10, CACNA1C, CACNA1E, CADPS, CAMK2D, CDH13, CDH8, CDH9, CEMIP2, CHRM3, CNGB1, CNKSR2, CNTN3, COL4A2, CRACDL, CRYM, DIAPH2, DLGAP2, DOK6, ENC1, ENTREP2, EPDR1, ERC2, ERICH3, FHIP1A, GLRA3, GRM1, HECW1, IQCJ-SCHIP1, IRAG2, LAMB1, LIN7A, LRGUK, LRRK1, MATN2, MLIP, MRTFB, NELL2, NIPAL2, NWD2, OPRM1, PALMD, PLPPR4, PPARG, PPM1E, PTGER3, PTPRB, PTPRR, RAB27B, RYR2, SERTM1, SH3GL2, SIDT1, SLC12A8, SLC22A10, SLC4A10, SLIT3, SORBS2, SPHKAP, ST6GAL2, ST6GALNAC5, STYK1, SV2B, TAFA1, TMEM108, TRPC4, VPS13A, ZFPM2, ZNF831
Column: 41421_2022_506_MOESM3_ESM.xlsx-Human_signature_genes-Unnamed_13
Caption: cell types in the human, macaque, and mouse amygdala, respectively (Fig. 1e–g; Supplementary Fig. **S2**)  Supplementary Table S2

Genes (97): ABCC4, ADAM28, ANKRD44, AOAH, APBB1IP, ARHGAP15, ARHGAP22, ARHGAP24, ATP8B4, BMP2K, CHD7, CHST11, CLMN, CPED1, CREB5, CSF1R, CSF3R, CYFIP1, DENND3, DIP2B, DISC1, DOCK2, DOCK4, DOCK8, ELMO1, ENPP2, EPB41L2, ETV6, FGD4, FKBP5, FLI1, FOXN3, FOXP2, FRMD4B, FRYL, FYB1, GAB1, GAB2, HS3ST4, INPP5D, IRAK3, ITPR2, KCNH8, LDLRAD4, LHFPL2, LPAR1, LRMDA, LYN, MAML2, MAML3, MAN2A1, MBP, MEF2A, MERTK, MOBP, MSR1, PALD1, PALM2AKAP2, PELI1, PICALM, PIK3R5, PIP4K2A, PLD1, PLP1, PLXDC2, PREX1, PRUNE2, PTPRC, RBM47, RHBDF2, RIN3, RNF220, RUNX1, RUNX2, SFMBT2, SHTN1, SLC1A3, SLC9A9, SLCO2B1, SMAP2, SORL1, SP100, SRGAP2, SRGAP2B, SSH2, ST18, ST6GAL1, ST6GALNAC3, SUPT20H, SYK, TBC1D22A, TBXAS1, TF, TLR2, TMEM144, TMEM165, ZEB2
Column: 41421_2022_506_MOESM3_ESM.xlsx-Human_signature_genes-Unnamed_14
Caption: cell types in the human, macaque, and mouse amygdala, respectively (Fig. 1e–g; Supplementary Fig. **S2**)  Supplementary Table S2

Genes (85): ARHGAP44, ATP6V1H, B3GLCT, CABP1, CACNA1A, CACNA1E, CBLN2, CDH12, CDH9, CELF2, CHRM3, CNGB1, CNTN4, CNTN5, CNTNAP5, CRACDL, CRYM, DAB1, DCLK1, DLGAP2, ENC1, FAM153A, FHIP1A, FSTL4, GABRA2, GABRB3, GABRG2, GDA, GLRA3, GRM1, GRM5, HECW1, HS6ST3, HTR1E, IQCJ-SCHIP1, IRAG2, KCNH1, LINGO2, LNX1, LRRK1, MGAT5B, MLIP, MRTFB, NCALD, NDST3, NELL2, NWD2, OXR1, PALMD, PATJ, PGBD5, PHACTR2, PPM1E, PPP4R4, PTPRB, PTPRO, PTPRR, PTPRT, R3HDM1, RAB3B, RGS6, RSPO2, SAMD3, SEMA3D, SIDT1, SLC12A8, SLC22A10, SLC26A4, SLC4A10, SLIT3, SNAP25, SNED1, SORBS2, ST6GALNAC5, STXBP5L, STYK1, SV2B, SYN3, SYT7, TAFA1, TAFA2, TENM4, TOX3, UNC5D, VPS13A
Column: 41421_2022_506_MOESM3_ESM.xlsx-Human_signature_genes-Unnamed_15
Caption: cell types in the human, macaque, and mouse amygdala, respectively (Fig. 1e–g; Supplementary Fig. **S2**)  Supplementary Table S2

Genes (85): ADAMTS3, ADAMTSL1, AFF3, AMPH, ANKRD30B, ANKRD33B, ARHGAP18, ATP6V1H, BICDL1, BRINP1, BTNL9, C8orf34, CA10, CACNG3, CADPS2, CCBE1, CDH9, CELF2, CEMIP2, CNTN6, COL25A1, CPNE4, DLGAP2, DOK6, ENTREP2, EPHA5, FAM135B, GALNT17, GALNT18, GALNT9, GRK3, HCN1, IL1RAPL2, IQCJ-SCHIP1, ITGA9, KCNN2, KCNQ5, KHDRBS2, KSR2, LAMB1, LDB2, LHFPL6, LRRK1, MICAL2, MYRIP, NELL2, NOS1AP, NPFFR2, NUP93, OPCML, OPRM1, OXR1, PCSK2, PDE1A, PGBD5, PHACTR1, PLAC8, PLCB1, PLXNA4, PRSS12, PTGER3, PTH2R, PTPRB, PTPRQ, PTPRR, PWWP3B, RGS17, ROBO2, RYR2, SH3GL2, SIDT1, SLC44A5, SLIT1, SNAP25, SNED1, ST6GAL2, STAC, STXBP5L, SV2B, TAFA1, TMEM163, TMEM178A, TRIM36, ZFPM2, ZNF385B
Column: 41421_2022_506_MOESM3_ESM.xlsx-Human_signature_genes-Unnamed_16
Caption: cell types in the human, macaque, and mouse amygdala, respectively (Fig. 1e–g; Supplementary Fig. **S2**)  Supplementary Table S2

Genes (96): AAK1, ABTB3, ADCY8, ANK1, BACH1, CACNB4, CADPS, CCSER1, CFAP161, CMTM8, CNTNAP2, CNTNAP3, CNTNAP3B, CRACD, DCX, DLGAP1, ELAVL2, EML6, ENTREP2, EPB41L3, EPHA6, ERO1B, FARP1, FBN2, FGF12, FRMD4A, GAD1, GAD2, GPC6, GRIA1, GRIK1, GRIK3, GRIN3A, GRIP1, GRIP2, HCN1, IGF1, KAZN, KCNC2, KIAA1217, KIF26B, KLF12, LHX6, LRP8, MARCHF4, MPPED1, MYO5B, MYRIP, NETO1, NETO2, NHS, NRXN3, NTN4, NXPH1, NXPH2, OSBPL10, OSBPL6, OXR1, PACRG, PAM, PCLO, PIP5K1B, PLA2R1, PTCHD4, PTPRM, PTPRN2, RAB3C, RASGRF2, RBMS3, RPH3A, SCN1A, SCN9A, SETBP1, SLC27A6, SLC44A5, SLC8A3, SNRPN, SOX6, ST8SIA4, STAT4, SYNPR, TCF4, TENM1, TENM2, TENM3, TMEM131L, TMTC1, TRPC4, TTC39B, UBASH3B, UNC5D, VSNL1, VSTM2A, WLS, XKR4, ZNF385D
Column: 41421_2022_506_MOESM3_ESM.xlsx-Human_signature_genes-Unnamed_17
Caption: cell types in the human, macaque, and mouse amygdala, respectively (Fig. 1e–g; Supplementary Fig. **S2**)  Supplementary Table S2

Paper: PMC9929086 (part 1 of 11)
